Gene lists read by software from the paper's tables and supplementary files (Rummagene). Names were converted to human gene symbols, whatever the organism studied; row order is not kept.

Genes (22): VCAM1, CD59, CD14, CD24, MCAM, ITGB1, ANPEP, POU5F1, CD53, CD44, NT5E, CD34, ALCAM, MME, PTPRC, SLAMF1, SOX2, NGFR, THY1, KIT, CD19, SOX10
Column: WJSC-12-897.nxml--Markers
Caption: non-mesodermal (endodermal and ectodermal) lineages (hepatocytes and neuronal cells)[9] with both anti- and pro-tumorigenic properties[**1**]  Dental stem cells obtained from different sources exhibit various patterns of cell surface markersNestinVimentinSOX2SOX10Stro-1Oct-4EphBNanogCD10CD13CD14CD19CD24CD25CD29CD34CD44CD45CD49CD53CD59CD73CD90CD105CD106CD117CD146CD150CD166CD271SSEA-3SSEA-4TWIST-1c-mycNotch3G5Klf-4FlK1

Paper: PMC7524692
